Gene lists read by software from the paper's tables and supplementary files (Rummagene). Names were converted to human gene symbols, whatever the organism studied; row order is not kept.

Genes (20): H3C6, H2AC16, H2BC13, H2BC3, H1-5, H2BC14, H4C12, H3C8, H2AC14, H3C4, H2AC8, H1-3, H3C2, H2AC17, H2AC13, H3C7, H2BC12, H3C14, H2BC9, H3C10
Column: v1.xml-Table_2-Gene

Paper: PMC4807402
